Paper: PMC9569814
Gene lists read by software from the paper's tables and supplementary files (Rummagene). Names were converted to human gene symbols, whatever the organism studied; row order is not kept.

Column: ijms-23-11640.nxml--Unnamed_0
Caption: increase, p < 0.017, RANTES, with a +47.1% increase, p < 0.023; and others (**Table 3**)  The effect of ZnO and FRSM extract on protein expressions of chemokines in co-cultured Caco-2/HT29-MTXChemokine TypeCXCMIGENA-78GRO-αCCLMCP-2MCP-3MIP-1δRANTESI-309MDC
Genes (7): CCL1 CXCL9 CCL7 CRYGC CXCL5 CCL8 CCL5
